Paper: PMC7550072
Gene lists read by software from the paper's tables and supplementary files (Rummagene). Names were converted to human gene symbols, whatever the organism studied; row order is not kept.

Column: mmc2.xlsx-Tissue_distinct_high_gene-name
Caption: Table S1Lists of tissue-distinctive SARS-CoV-2 host genes and tissue-distinctive cassette exons belonging to SARS-CoV-2 host genes
Genes (41): INHBE, ATF5, CLEC4M, CCDC86, NGLY1, BAG6, CNTRL, USP13, CYB5B, NUP88, PDE4DIP, REEP6, CCHCR1, NUP210, HOOK1, CEP112, PLD3, NUP214, ERO1B, SCARB1, HMOX1, MFGE8, STC2, LCP1, KPNA2, SFTPD, FBLN5, SLC27A2, SLC25A21, BAG5, IL17RA, NUP98, DEDD2, PCNT, NHERF1, TMPRSS2, RAE1, CTSB, RDX, ACE2, ALB

Column: mmc2.xlsx-Tissue_distinct_low_gene-name
Caption: Table S1Lists of tissue-distinctive SARS-CoV-2 host genes and tissue-distinctive cassette exons belonging to SARS-CoV-2 host genes
Genes (37): CLCC1, ATP1B1, NHERF1, RDX, ZNF503, ADAMTS1, ACADM, LARP1, GHITM, NDUFAF2, NAE1, SERPING1, MDN1, MPHOSPH10, TBKBP1, IFTAP, BCL2L2, TSLIG3A, HECTD1, FKBP10, NDFIP2, ISLR, SLC44A2, YAE1, FAM162A, PLOD2, COL6A1, USP13, PLAT, AASS, SLC30A9, ERLEC1, WFS1, DNAJC19, CHPF, MT-ND4L, TOMM70

Column: mmc2.xlsx-Tissue_distinct_high_casexon-name
Caption: Table S1Lists of tissue-distinctive SARS-CoV-2 host genes and tissue-distinctive cassette exons belonging to SARS-CoV-2 host genes
Genes (27): RAP1GDS1, CCHCR1, FKBP7, YWHAE, TMED5, MARK2, CDK5RAP2, TMEM39B, IMPDH2, PDE4DIP, EIF4B, RAB18, ATE1, CSDE1, EIF4H, AASS, LCP1, USP54, N4BP2L2, PIGO, IDE, HNRNPA1, EDEM3, ZC3H18, ITGB1, GIGYF2, RBM41

Column: mmc3.xlsx-Sheet1-gene_name
Caption: Table S2List of tissues in which SARS-CoV-2 host genes are eGenes and their related genetic variants. Only the most significant genetic variants are listed, and others can be found in the GTEx portal
Genes (418): SIRT5, KPNA2, MKRN2, TARS2, COLGALT1, SIGMAR1, SPART, TPSAB1, NGLY1, VKORC1, PUSL1, EIF4B, MAT2B, EEF1A1, AAR2, ELOB, COMT, FBXL12, UGGT2, AP2M1, NUP62, CEP350, MARK2, CHEK2, MRPS27, ECSIT, HNRNPA1, POR, GGCX, RNF128, SMOC1, SNAP47, G3BP2, TBCA, PVR, MYCBP2, TUBGCP3, PABPC1, MIB1, SLC25A21, CDK5RAP2, ZNF318, NDUFB9, GOLGA7, TOR1AIP1, NUTF2, NUP98, MOV10, WFS1, FAR2, NPTX1, NIN, CSNK2A2, CHPF, DDX10, ZDHHC5, BRD2, PCNT, GHITM, CLIP4, TYSND1, CHMP2A, YIF1A, DNMT1, BCL2L2, RPL36, SCAP, GCC1, PPT1, SCCPDH, GIGYF2, CAV1, TAPT1, RAB7A, SLC27A2, FBN1, PTGES2, NAE1, BAP1, PPIG, MNAT1, RAB5C, AKAP8, PLAT, GTF2F2, TPSB2, HEATR3, HDAC2, MPHOSPH10, OCIAD2, YAE1, SRP72, IMPDH2, MAP7D1, RYBP, CCDC86, TOMM70, PLEKHO1, PLEKHA5, G3BP1, HS6ST2, MRPS5, RAB18, GCC2, ERC1, PSMD8, TRMT1, BAG6, ALG11, SLC30A7, NUP58, SIL1, FKBP1A, SFTPD, ATF5, ISLR, HYOU1, NUP210, HMOX1, SLC30A6, POFUT1, ITGB1, NARS2, RBM28, FKBP10, EXOSC2, CYB5B, SUN2, AATF, RAE1, PDZD11, IDE, MRPS25, CEP250, SDF2, IL17RA, TLE3, PIGS, DCTPP1, TLE1, GOLGA2, PPIH, SGTA, N4BP2L2, WASHC4, ABHD17A, MARK1, NCOA5, DCAKD, AP2A2, AKAP9, ADAM9, XPA, NINL, POGLUT2, MCL1, PKP2, RAP1GDS1, CIT, TLE5, CENPF, MACROH2A2, PRKAR2A, AASS, PIGO, HECTD1, AP3B1, TMEM39B, PLOD2, CSNK2B, NUP88, POLR2B, EXOSC5, HSBP1, NHERF1, GGH, ATP13A3, DNAJC19, ATP6V1G1, ZNF503, RALA, POLA1, NAT14, BTF3, MIPOL1, ETFA, LARP7, NGDN, TBK1, TBKBP1, FOXRED2, C1orf50, BZW2, GPAA1, NEU1, FKBP7, DCTN2, ALG5, IRF3, DDX21, ATP6AP1, TOR1A, RTN4, PCSK6, IFTAP, MIF4GD, CHPF2, BAG5, ARL4D, SNIP1, NUP214, CRTC3, PMPCA, ERP44, SEPSECS, GRIPAP1, SLC44A2, TMEM97, ACE2, PITRM1, PRRC2B, TMED5, TSLIG3A, LOX, PRKACA, MFGE8, POLA2, ZC3H18, PRKAR2B, UPF1, ZYG11B, LCP1, RBX1, NSD2, FYCO1, UBXN8, NMB, GORASP1, ZNF410, TMPRSS2, RAB14, MTCH1, ARL6IP6, GOLGA3, OS9, TIMM29, DNAJC11, RPS20, NOL10, FAHD1, STOM, MRPS2, CLEC4G, UBAP2, FKBP15, STOML2, COQ8B, PMPCB, MARK3, INHBE, PSMA2, VPS39, ACADM, HGS, NDFIP2, EXOSC3, ANO6, ELOC, CUL2, JAKMIP1, MDN1, ZC3H7A, HOOK1, BRF1, MKRN3, YWHAE, PPIL3, EIF4E2, ACSL3, EXOSC8, PRIM1, RNF41, GDF15, LARP1, LAS1L, ATP1B1, ERGIC1, SLU7, NDUFA10, QSOX2, LMAN2, FBLN5, TUBGCP2, MEPCE, ATP5MG, TIMM8B, CCHCR1, CAMLG, RDX, PTGS2, DPH5, CTSB, RRP9, IKBKB, TIMM9, ALG8, FASTKD5, FAM162A, ATP6V1A, DDAH2, PTBP2, CNTRL, CEP135, VPS11, USP13, ARF6, ADISSP, GOLGB1, F2RL1, ERLEC1, PFDN5, DPY19L1, POGLUT3, AGPS, HOXC6, SLC30A9, UBAP2L, RSRP1, CLCC1, NPHP3, NDUFAF1, NPC2, SLC46A3, NLRX1, GNG5, CWC27, CTSL, NOMO3, RCAN3, ALB, FBN2, SCARB1, DCAF7, SRP54, UBE2I, RPS17, RIPK1, RETREG3, ATE1, CLEC4M, ENO1, DDX5, AKAP8L, NUP54, RAB2A, TRIM59, SBNO1, BCKDK, ABCC1, GRPEL1, INTS4, SERPING1, ERO1B, PLEKHF2, ACAD9, TERF1, PDE4DIP, BCL2A1, TM2D3, TIMM10B, REEP5, RHOA, THTPA, STC2, TBCB, LARP4B, SRP19, NEK9, TIMM10, CEP112, ERMP1, CHMP2B, GNB1, GLA, BCL2, PRIM2, PLD3, NDUFAF2, EMC1, EIF3F, PPIA, MOGS, SAAL1, CSDE1, RAB1A, PABPC4, GFER, CISD3, RBM41, DEDD2, SELENOS, CYB5R3, RAB8A, BCS1L, HS2ST1, BRD4, USP54, CEP68, EIF4H, REEP6, FAM8A1, COL6A1, TCF12, BCL2L1, RAB10, ADAMTS1, EDEM3, CD209
